Paper: PMC3458587
Source: Rummagene, which extracts columns of genes from supplementary tables. Genes are given as human symbols even where the study used another organism, and not in the table's order.

Column: v1.xml-Table_I-Oligo
Genes (6): CYP11A1 CYP24A1 CYP27A1 CYP27B1 CYP2R1 VDR
